Paper: PMC8437745
Source: Rummagene, which extracts columns of genes from supplementary tables. Genes are given as human symbols even where the study used another organism, and not in the table's order.

Column: main.nxml--Gene_s
Caption: susceptible coding variants in ACE2, TMPRSS2, and other established genes reported by previous studies (**Table 2**)  Predicted genetic variants involved in COVID-19 pathogenesis using in silico studiesACE2TMPRSS2FurinHLADPP4PLGTrypsin-1MBL2OAS1
Genes (29): OAS3 FOXP4 TLR7 IFNAR1 WSB1 UNC93B1 IFIT3 PCDH15 IRF7 ACE2 TMPRSS2 TBK1 ABO GOLGA3 HLA-A TYK2 TICAM1 TOMM7 DPP9 HLA-B IFNAR2 IRF3 DPP7 WNT3 ACE TLR3 NAPSA IFT38 CPQ

Column: main.nxml--Evaluted_gene
Genes (6): PLG OAS1 DPP4 MBL2 TMPRSS2 ACE2
